Paper: PMC5297715
Source: Rummagene, which extracts columns of genes from supplementary tables. Genes are given as human symbols even where the study used another organism, and not in the table's order.

Column: ijms-18-00081.nxml--Samples
Caption: detected in the nine subjects, and 41 known genes were associated with those indels (**Table 3**)  Impact and functional annotations of detected Indel variationsAHDC1LRRIQ3NOC3LTFAMTDGCCNKPAPOLAIRX5ACSF2KRT10CAPN12KCNC3SNED1C20orf132TBPTFB1MPHF2PLXNA3RBM10KRI1SCUBE2ATXN2MAP3K9SAFB2GIGYF2TPRNARKRTAP5-8ATXN3IRF2BPLHTTATAD2APOBRKDM6BMBD2ARID3AADAM29KCNQ5RNF20C10orf140EP400KRTAP4-5ZNF814
Genes (49): ADCK5 ARMCX1 BHMT CCT2 COL5A3 CRAMP1 CTNNB1 DDX42 DOCK8 E2F7 EPPIN-WFDC6 FAM89A FCGBP FGGY H2AX KCMF1 KEL KIAA0586 KRT16 LCE1F LRCH1 MAP2K1 MED12 MYO1E N4BP2 NEB NEK8 OR4C6 PEX10 PKD1 PKHD1L1 PLAU PTOV1 ROM1 SETBP1 SHPK SIRPB2 SNTG1 SOS2 TBP THAP4 TRARG1 TYR UMODL1 UNC13C URAD USP9X VPS35L WDR62

Column: ijms-18-00081.nxml--Gene
Genes (43): ACSF2 ADAM29 AHDC1 APOBR AR ARID3A ATAD2 ATXN2 ATXN3 CAPN12 CCNK EP400 GIGYF2 HTT IRF2BPL IRX5 KCNC3 KCNQ5 KDM6B KRI1 KRT10 KRTAP4-5 KRTAP5-8 LRRIQ3 MAP3K9 MBD2 MROH8 NOC3L PAPOLA PHF2 PLXNA3 RBM10 RNF20 SAFB2 SCUBE2 SKIDA1 SNED1 TBP TDG TFAM TFB1M TPRN ZNF814
